Paper: PMC4789277
Gene lists read by software from the paper's tables and supplementary files (Rummagene). Names were converted to human gene symbols, whatever the organism studied; row order is not kept.

Column: 13148_2016_193_MOESM4_ESM.xlsx-Sheet1-Unnamed_1
Genes (65): ADAMTS5 ALCAM ANO4 AOC3 AR ARHGAP42 ARHGEF4 ARL4C ATP10A BMPER CADM1 CAPG CARD16 CCNJL CDH3 CGREF1 CLCN4 CLIC3 CLIC6 CNTNAP3 COL24A1 COL5A3 DEPP1 DOK5 EFNA5 FAM117B FBLN1 FMO3 GDF10 GRAMD1C HSPB6 IGF1 IL33 IQSEC3 ITGA8 KALRN KCNH2 MAFB NAP1L2 NOX4 OBSCN PAG1 PLCL1 PLXDC2 PREX2 PTGDS PTGIS RAB38 RAPGEF5 RASGRP1 RORB SCN3A SNX10 SORBS1 SPOCD1 SRD5A1 STEAP1 STEAP2 TANC1 TLR4 TMEM26 TRABD2B TSPAN11 VASH2 WNT2B

Column: 13148_2016_193_MOESM1_ESM.xls-SuppTable_1-Unnamed_13
Genes (1236): AACS ABAT ABCA13 ABCC6 ABCC8 ABHD12 ABHD17A ABLIM1 ABLIM3 ABRAXAS2 ABTB2 ABTB3 ACAA2 ACAN ACBD6 ACKR3 ACP6 ACSF3 ACSL3 ACSM4 ACSS1 ACTN1 ACTR3B ACTR3C ACVR1B ADAM22 ADAM23 ADAMTS14 ADAMTS18 ADAMTS2 ADAMTS20 ADAMTS7 ADAMTSL1 ADARB2 ADCY5 ADCY7 ADCY8 ADCY9 ADD3 ADGRD1 ADGRE2 ADGRV1 ADNP2 ADO ADORA2B ADRA1B AFAP1L2 AFF1 AFG2A AGRP AHCYL1 AHNAK AIPL1 AIRIM AK6 AKAIN1 AKAP13 ALK ALX1 ALX4 ANAPC4 ANGPT4 ANKH ANKRD11 ANKRD45 ANKRD55 ANKS1B ANXA4 AP2A1 AP5B1 APBA2 APBB1IP APCDD1 APOBR APOF APP APPL2 ARAP1 ARC ARHGAP17 ARHGAP22 ARHGAP23 ARHGAP26 ARHGAP28 ARHGAP30 ARHGAP39 ARHGEF10L ARHGEF16 ARHGEF4 ARID1B ARID5B ARK2C ARL15 ARL4C ASAH1 ASAP1 ASAP2 ASCL4 ASIC2 ASL ASPSCR1 ASTN2 ATF7IP2 ATG4C ATG7 ATM ATP13A4 ATP2A1 ATP2B4 ATP5F1C ATP6V0A1 ATXN7 ATXN7L3B AUH AUTS2 B4GALT1 B4GALT5 BACE2 BAG5 BANF2 BANP BARX1 BARX2 BBS10 BBS9 BCAR1 BCL11A BCL2 BCL2L14 BCO1 BDKRB2 BEND3 BEST4 BIN1 BIRC6 BLOC1S4 BMAL1 BMERB1 BMP7 BMP8A BMPER BNIP1 BTBD3 BTBD9 C10orf90 C18orf63 C1orf198 C1orf21 C1orf87 C2CD2 C4orf33 C5orf15 C6orf89 CABLES1 CABP1 CACNA1C CACNB1 CADM1 CADPS CADPS2 CAMK2A CAMK2G CAMK2N1 CAMKK2 CAMKMT CAMTA1 CAND1 CAP1 CAPRIN1 CAPZB CASC3 CASP14 CATSPER3 CAV2 CBFA2T3 CCBE1 CCDC102A CCDC178 CCDC39 CCDC59 CCDC60 CCDC62 CCDC80 CCL20 CCL5 CCND2 CCND3 CCNE1 CCNG1 CCNJL CD163 CD163L1 CD2 CD320 CD82 CDC42EP4 CDC73 CDH1 CDH10 CDH11 CDH12 CDH13 CDH18 CDH5 CDH6 CDH7 CDH8 CDHR1 CDIP1 CDK13 CDK14 CDRT15L2 CEL CELF4 CENPF CEP128 CEP164 CEP19 CEP192 CEP350 CES2 CFAP410 CFAP45 CFAP46 CFAP61 CGNL1 CHI3L1 CHRM3 CHST11 CHSY3 CIDEA CLCNKB CLDN14 CLDN3 CLEC16A CLEC1B CLEC3B CLEC9A CLIC4 CLIC6 CLIP2 CLPB CLU CMBL CMIP CMKLR1 CMTM4 CNBD1 CNBD2 CNIH3 CNOT10 CNST COBL COL11A1 COL14A1 COL16A1 COL23A1 COL2A1 COLEC12 COPA COPRS COPS8 CORO2B COX19 CPA6 CPE CPLX2 CPXM2 CPZ CR2 CRADD CRB1 CREB3L1 CRIPT CRISPLD2 CRNN CRTC1 CRYBG2 CRYGN CSGALNACT1 CSMD1 CSMD2 CSNK1A1 CSRP1 CTAGE1 CTBP2 CTDP1 CTDSP2 CTIF CTNND2 CTTNBP2NL CUX2 CWC22 CWC27 CXCL12 CXCR4 CYFIP1 CYLD CYP11A1 CYP4F11 DAAM1 DAB1 DACT2 DAGLA DAPK1 DAZL DBN1 DCAF5 DCAF6 DCBLD1 DCHS2 DCLK2 DDAH1 DDX11 DEAF1 DEGS1 DENND1A DENND2C DENND3 DEPDC1 DGKB DHDDS DHRS3 DIAPH3 DIP2C DIPK1A DKK2 DLGAP2 DNAH11 DNAH17 DNAH5 DNAJC21 DNAJC22 DNMBP DNMT3A DOCK10 DOK4 DOK5 DPH7 DPP4 DPP9 DPYD DRC8 DSCAM DSCAML1 DTNA DTX1 DVL1 ECE1 EDIL3 EDN2 EEFSEC EEPD1 EFCC1 EFEMP2 EFHD2 EFNA5 EGR1 EHD4 EIF3C EIF4G3 ELAPOR1 ELAVL4 EMC2 EML1 EMP1 EMP2 ENPP2 ENPP6 EP400 EPHB2 EPS15L1 ERBIN ERG ERGIC1 ERICH1 ERRFI1 ETNK2 EVC2 EVI5 EXD1 EYA1 EYA4 EYS F2R FAIM2 FAM124B FAM13A FAM149A FAM151B FAM153A FAM163A FAM169A FAM170A FAM180A FAM186A FAM20C FAM76B FANCM FAT2 FAT3 FBLN1 FBN2 FBRSL1 FBXO15 FBXO46 FCSK FGF10 FGF18 FGFR2 FGGY FHOD3 FKBP15 FLI1 FLNC FLT4 FMN2 FMO4 FOXD2 FOXK1 FOXN2 FOXO1 FOXO6 FOXP1 FOXP2 FREM2 FRMD4A FRMD6 FRRS1 FSCB FSTL5 FUCA1 FUT2 FYB1 FYB2 FYN FZD3 GABBR2 GABRR2 GADL1 GAREM1 GARIN4 GATA6 GATD3 GBP3 GC GCH1 GCNT2 GFI1 GHR GINS3 GLIS1 GMDS GNAO1 GNG12 GNPTAB GOLIM4 GPC6 GPM6A GPR150 GPR45 GPSM1 GPX3 GPX7 GRAMD4 GRAP2 GREB1L GRIA1 GRIK1 GRIK3 GRK4 GRK5 GRM7 GSE1 GSG1L GTF2IRD1 GTSF1 GXYLT1 GYS2 HABP4 HACL1 HAND1 HAPSTR1 HAS3 HBZ HDAC4 HEXB HHEX HIP1 HIVEP3 HMCN1 HMG20B HMGCS1 HOMER1 HOXC4 HPSE2 HS3ST6 HSD17B12 HSF2BP HTR1A HTR1D HTR3E HTR6 ICAM1 ICE1 IFFO1 IFT81 IGF1 IGF1R IGSF21 IKZF1 IL10 IL11RA IL13 IL19 IL40 IL6R IL7 INPP5A IPO8 IQCK IQSEC1 IQUB IRX1 IRX4 IRX5 ISL1 ISOC1 ITCH ITGA11 ITGA8 ITGAE ITSN1 IVNS1ABP JAG1 JAK1 JUN KANK2 KAZN KCNA2 KCNA6 KCNAB2 KCNC4 KCND2 KCNG2 KCNIP1 KCNIP3 KCNIP4 KCNJ10 KCNJ15 KCNN3 KCNT2 KCTD10 KCTD16 KCTD3 KCTD8 KDM4B KIFAP3 KIRREL3 KLF6 KLHL3 KLHL5 KPNA1 KREMEN2 KRT24 KRT7 KRT75 KRT77 KRT79 KRT8 KRTAP19-8 KSR1 KSR2 L3MBTL4 LAIR1 LAMA1 LAMA2 LAMA4 LAMA5 LAMB1 LAMC1 LAP3 LAPTM5 LCE3E LCP2 LDLRAD2 LDLRAD4 LECT2 LEFTY2 LEPR LGALS9B LGI2 LHFPL2 LHFPL6 LINC02210-CRHR1 LINGO3 LIPG LITAF LMF1 LMNA LMNB1 LMNTD1 LMX1A LRCH3 LRFN5 LRIG1 LRP1 LRRC20 LRRC30 LRRC61 LRRC8A LSM8 LSP1 LUM LUZP2 MACF1 MACIR MAD1L1 MAF MAFB MAGI1 MAGI3 MALRD1 MAN1C1 MAN2A1 MANBA MAP3K10 MAP3K13 MAP3K4 MAP3K7 MAP3K7CL MAPK13 MAPK1IP1L MAPK9 MAPKAP1 MAPKAPK2 MAPRE2 MARK1 MAST4 MAT2B MATN1 MBP MCOLN2 MCTP1 MED13L MEF2D MEGF10 METAP2 METRNL METTL4 MFSD2A MGAT4C MGMT MIS18BP1 MLPH MLXIP MMP17 MMP26 MOB3B MOBP MOCOS MON1B MPHOSPH6 MPPE1 MRAS MRC1 MRO MRPS18A MRRF MSC MSH6 MSRA MSX2 MTARC2 MTF1 MTMR12 MTMR2 MTR MTX3 MXRA7 MYH10 MYO10 MYOM1 MYOM2 NAALADL1 NAIP NATD1 NBPF1 NCAM1 NCAPD2 NCKAP5 NCOA3 NCOR2 NDC1 NDST1 NDUFAF5 NEDD9 NEGR1 NEK2 NELL1 NEO1 NETO1 NEURL1B NFASC NFATC1 NFIA NFIX NFYC NHERF1 NHLRC1 NHLRC2 NIBAN1 NINJ2 NIPAL2 NKAIN3 NKX6-1 NLRC5 NMD3 NMNAT3 NMUR1 NNT NOC2L NOD1 NOL4 NOPCHAP1 NOS1AP NPAS2 NPAS3 NPC2 NPFFR2 NPIPA5 NPR1 NPR3 NPVF NRG1 NRG2 NRIP1 NRN1L NRP1 NRSN1 NRXN3 NSD1 NSG2 NSMCE1 NT5DC3 NTM NTNG1 NTRK2 NTRK3 NUAK1 NUAK2 NUP35 NUTF2 OAS2 OAT OLFM1 OLIG2 ONECUT1 OPA1 OPCML OR10AD1 OR5AS1 OSMR OSTF1 OTOA OTP PACRG PADI2 PAK5 PALD1 PALM PALM2AKAP2 PANX2 PAPLN PAPSS2 PARN PARP1 PARVB PBX1 PBX3 PCBD2 PCBP3 PCDH9 PCGF5 PCNX1 PCNX2 PCTP PDCD6 PDE11A PDE4B PDE4D PDE9A PDGFRA PDLIM4 PDZD2 PDZRN3 PEX5 PGCKA1 PHACTR1 PHF2 PHGDH PHLPP1 PICALM PIEZO1 PIEZO2 PIGL PIK3R4 PIP5K1B PITPNM2 PITRM1 PJA2 PLAC9 PLB1 PLCB4 PLCD3 PLCXD3 PLEC PLEKHG3 PLEKHO1 PLPP1 PLPP3 PLPP4 PLXND1 POLE POLR3B POM121L12 POP1 POU4F3 PPARD PPARGC1B PPL PPM1H PPP1CC PPP1R12A PPP1R14B PRDM16 PRKCA PRKCE PRKCQ PRKCZ PRKD1 PRKN PRLR PRMT6 PRMT8 PRNP PROP1 PRRX2 PRSS54 PSEN2 PSMD12 PTCH1 PTCH2 PTGIS PTHLH PTPN11 PTPRK PTPRO PTPRU PTTG1IP PXDN PXDNL PXN RAB10 RAB11FIP4 RAB31 RAB3GAP2 RAB3IL1 RAB4A RAB6B RAB7A RABGAP1L RAD51AP2 RAD51B RALGPS1 RALGPS2 RANBP17 RAPGEF3 RARB RASA4B RASAL1 RASGRF2 RASSF5 RBFOX1 RBM23 RBM26 RBM38 RBPJ RC3H1 RCC1L RCC2 REG4 RERE RESF1 RFX1 RFX8 RHBDF1 RHOBTB2 RHOJ RIMBP2 RIOK1 RNF152 RNF182 ROPN1L RP1 RPP25 RPTOR RSPO1 RUNX1 RUNX2 RXRA RYR2 SALL1 SALL3 SASH1 SAXO6 SBF2 SBNO1 SCAF4 SCARB1 SCN8A SCUBE1 SDC3 SDHAF3 SDK1 SDK2 SEC24B SEMA3E SEMA4B SEMA5A SENP1 SEPTIN8 SEPTIN9 SERAC1 SERP2 SERPINB13 SERPINB3 SERPINB7 SERTAD4 SETD1A SEZ6 SFRP1 SFSWAP SFXN1 SGCD SGCG SGMS1 SH2D4A SH3BP5L SH3GLB1 SH3RF2 SHANK2 SHISA9 SHTN1 SIMC1 SIPA1L2 SIRPA SLAMF8 SLC12A6 SLC12A7 SLC14A1 SLC14A2 SLC19A1 SLC1A7 SLC22A23 SLC22A5 SLC25A16 SLC26A5 SLC28A3 SLC29A1 SLC29A4 SLC2A9 SLC30A1 SLC35D4 SLC35F1 SLC35F4 SLC35G2 SLC37A1 SLC38A10 SLC39A11 SLC43A1 SLC46A3 SLC5A12 SLC6A11 SLC6A15 SLIT2 SLIT3 SLITRK1 SLX4IP SMAD3 SMAD7 SMIM21 SMOC2 SNX18 SNX29 SORCS1 SORCS2 SORD SOX6 SP100 SP3 SPAG17 SPATA31E1 SPATS2 SPDL1 SPEF2 SPOCK1 SPOCK3 SPSB1 SQOR SRD5A1 SRGAP2 SRSF4 SSBP3 SSBP4 SSPN ST18 ST3GAL1 ST3GAL4 ST6GAL1 ST7L ST8SIA1 ST8SIA4 STC2 STK10 STK32B STMN2 STRBP STUM STX3 SUFU SUGCT SULF2 SULT2B1 SUMF1 SUSD4 SV2B SYCP1 SYCP2L SYNDIG1 SYNE3 SYT10 SYT14 SYT17 SYT2 SYT4 SYT9 SYTL1 SZRD1 TACC2 TAF13 TAF1B TAFA1 TANC1 TANGO6 TANK TARBP1 TBC1D1 TBC1D22A TBC1D24 TBC1D3F TBC1D9 TBX3 TCEA3 TCERG1L TCF7 TCF7L1 TCF7L2 TCP10L TENM2 TENM3 TENT5B TENT5C TFAP2C TGFB3 TGFBR3 THADA THBS2 THEM6 THRA THSD7A TIAM1 TINAG TMCC3 TMEM131 TMEM132B TMEM132D TMEM132E TMEM174 TMEM177 TMEM184B TMEM200C TMEM232 TMEM233 TMEM270 TMEM63A TMPRSS2 TMT1A TMTC1 TMTC2 TMX3 TNFRSF8 TNFSF13B TNFSF8 TNIP1 TNS1 TOP1 TOX2 TP53I11 TPP2 TPRG1 TPTE TRABD2B TRAF2 TRAF3 TRAFD1 TRAPPC10 TRAPPC11 TRAPPC9 TRIM29 TRIM33 TRIO TRPC3 TRPM3 TSC22D1 TSEN15 TSHZ1 TSHZ2 TSLIG3A TSPAN11 TSPAN9 TTC7B TTI1 TTLL11 TUFT1 TUSC1 TUT7 TWIST2 TXNRD1 TYW1 TYW1B U2AF1 UBC UBE2J1 UBE2N UBE2QL1 UBE2R2 UBE2U UBE3C UBE4B UBIAD1 UMODL1 UNC119B UNC45B UNCX URB2 USF2 USH2A USP12 USP17L10 USP2 USP49 USP50 UTRN VAMP3 VAMP4 VANGL1 VANGL2 VAPA VASH2 VAV3 VCAN VDR VEGFA VPS13B VPS35L VPS53 VPS9D1 VRK2 VWA8 WASF2 WASF3 WDR59 WDR64 WFDC1 WLS WNT2B WWC1 WWOX XKR6 XPO6 XPOT XPR1 XRN1 XTBD1 XYLB XYLT1 YES1 YIPF5 YTHDC2 YWHAH ZBTB16 ZBTB38 ZBTB7A ZBTB9 ZC3H12D ZC3H7A ZCRB1 ZDHHC1 ZFAND5 ZFHX3 ZFP3 ZFP36L1 ZFP37 ZFP90 ZFPM1 ZFTA ZKSCAN1 ZMIZ1 ZMPSTE24 ZNF124 ZNF236 ZNF326 ZNF354B ZNF407 ZNF423 ZNF438 ZNF516 ZNF644 ZNF789 ZNF804B ZNF83 ZNRF1 ZNRF3 ZSWIM5 ZYG11A

Column: 13148_2016_193_MOESM7_ESM.xlsx-Sheet1-Unnamed_2
Genes (20): ADRA2A APOD ARL4C ATP10A CAPG CD6 CILP CLIC3 DPT FBLN1 FMOD IGF1 ISLR NPNT PLCL1 RASGRP1 SNX10 SPON1 TSPAN11 VASH2

Column: 13148_2016_193_MOESM2_ESM.xls-Sheet1-Unnamed_0
Genes (67): ADAMTS5 ALCAM ANO4 AOC3 AR ARHGAP42 ARHGEF4 ARL4C ATP10A ATP6V0D2 BMPER CADM1 CAPG CARD16 CCNJL CDH3 CGREF1 CLCN4 CLIC3 CLIC6 CNTNAP3 COL24A1 COL5A3 DCDC2 DEPP1 DOK5 EFNA5 FAM117B FBLN1 FMO3 GDF10 GRAMD1C HSPB6 IFI27 IGF1 IL33 IQSEC3 ITGA8 KALRN KCNH2 MAFB MTLN NAP1L2 NOX4 OBSCN PAG1 PLCL1 PLXDC2 PREX2 PTGIS RAB38 RAPGEF5 RASGRP1 RORB SCN3A SNX10 SORBS1 SPOCD1 SRD5A1 STEAP1 STEAP2 TANC1 TLR4 TMEM26 TSPAN11 VASH2 WNT2B

Column: 13148_2016_193_MOESM5_ESM.xlsx-Sheet1-Unnamed_1
Genes (9): ADRA2A AOC3 ATP10A CHRDL1 CLIC6 EFEMP1 ISLR RORB VASH2

Column: 13148_2016_193_MOESM6_ESM.xlsx-Sheet1-Unnamed_1
Genes (22): ADAMTS5 ALCAM APOD AR ATP10A BMPER CADM1 CCN5 CGREF1 CHRDL1 CILP DEPP1 DPT EFEMP1 FBLN1 FMOD ISLR ITGA8 PLN SFRP4 SORBS1 SPON1
